Paper: PMC11968493
Source: Rummagene, which extracts columns of genes from supplementary tables. Genes are given as human symbols even where the study used another organism, and not in the table's order.

Column: 10048_2025_817_MOESM1_ESM.docx-5-SNPs
Genes (16): ANKK1, CR1, DRD3, GBA1, GSK3B, LRRK2, MAPT, MT-ATP6, NR4A2, NUCKS1, PARK7, RIC3, SLC41A1, SNCA, SYT11, USP24
